Paper: PMC7878574
Source: Rummagene, which extracts columns of genes from supplementary tables. Genes are given as human symbols even where the study used another organism, and not in the table's order.

Column: NIHMS1616615-supplement-1616615_TableS5.xlsx-ExpA_GSEA_Hallmark-Unnamed_1
Caption: 52 Hallmark pathways identified processes significantly dysregulated (QFDR<0.05) in the transcriptome at baseline (n=31, **Table S5**)
Genes (413): HIGD2A, SAMD10, WFDC2, SYTL3, ST3GAL2, GPR146, DSG2, TSPAN12, POU2AF1, UGT2B17, EIF3G, MRPS18A, SPOPL, TOMM70, RNASEK, ADAMTS12, PPP1R15B, GTF3A, RGL1, TWF2, PIK3AP1, NEUROG2, MDM4, BCL2L11, PYCARD, ABCF1, MRPL54, HLA-DMB, ZDHHC12, SH3BGRL3, TLR6, POLR2J, SCARB1, EFHD2, RPL18A, MCM7, MAP4K1, MRPS15, PMF1, SIT1, ASB2, GPR55, CUEDC2, SUN1, VASH2, CCDC74B, PADI2, LGALS14, ZFAND5, RFLNB, IKZF2, IL6ST, ZNF460, RTN2, CCL3L1, DRAP1, ALKBH5, WDFY1, MEST, KIF3A, FADD, SF3B4, PTPRCAP, AK4, CCL4L2, BTN3A1, CCL5, MRRF, RGS1, ESYT2, CYB5R3, ARPP19, FAM169A, PIP5K1C, TMED8, PLEKHA2, INSR, ATP2A3, EIF2AK3, CREBZF, SURF2, FRMD4A, DBN1, GPX1, VPREB3, KCNK1, ARPC4, HSCB, CYP7B1, VEGFA, SPINT2, DAD1, STIP1, PLIN2, FAM32A, RPS6, HK2, POF1B, IL27RA, CFP, EVL, MDM2, PJA2, CKLF, HSD17B10, KLHL6, UBL7, P4HA1, LGALS3BP, GADD45G, LCMT1, TIFA, FSCN1, LRCH1, CAPN1, BMP4, WSB1, KRAS, SLC35A4, TCL1A, CD74, NAA10, SOD1, RACK1, SEC24A, PLAAT4, ITGB7, RBM42, DSC2, NR3C1, EFR3B, TMPRSS3, TUBA4A, YBX1, RAB4B, PLAC8, TSPAN33, DENND4C, DDOST, RBPMS2, UBXN7, F8A3, CRKL, MPV17L2, ECH1, TMT1A, CSNK2B, RPL28, TASL, ACAD11, C3orf52, NUDC, ARK2N, FIBP, RHOC, BCL3, RPL19, FCRLB, GM2A, TMEM126A, GOLGA8B, HLA-DQB1, FUT1, AIF1, CD1D, CLK1, EIF3F, NSD3, MRTFA, ARMCX3, AIM2, ZNF266, ACBD3, COX4I1, SCAMP2, ACY3, HCLS1, NHERF1, UBE2V1, JAK1, NRN1, CA9, CMTM3, ARPC1B, CD52, PDLIM1, BCL2L10, INSIG2, FHL1, PFKFB4, BAX, WASHC2A, PDGFA, NCR3, TRIR, CD1C, PRPF39, RPS24, GIMAP6, GPAA1, ST3GAL6, EEF1G, CTSZ, PPFIA4, YWHAB, SFXN1, TRIM26, MTMR14, UBD, SH3BP1, LSM2, CNPY3, NEFH, MAN1A1, LAMTOR1, CLTB, H3-3A, BTG3, ATP6V0D1, TLN1, WNT5B, DTYMK, CFL1, PFN2, OVCA2, CCDC74A, MORF4L2, LILRB4, RPL36AL, CD79A, MRPL28, ERO1A, CCND2, SLC2A3, CPNE7, GAS7, APEX1, ZNF692, HMGN3, BORCS6, FNIP1, NECAP1, C19orf53, PLEKHF2, HNF1B, DOK1, TANC1, TGFB1, EMP3, MANF, USE1, PGAP6, MXI1, SDF2L1, UAP1L1, RPL10A, JAM2, ERP29, ZYX, PPIB, MLLT3, PRKCH, PPTC7, TBXAS1, SKIC3, PMAIP1, ENPP4, PIR, NRM, RNMT, ZNF395, CXCL10, MSL3, CREBL2, FDFT1, TMEM115, RRBP1, CNN2, GBA1, APOC1, TNFSF12, CD68, TBXT, PRPF6, CAP1, TUBG1, CD69, AP1B1, PSTPIP2, BTNL9, SLC25A29, PRKAR1A, RNASE6, HMX3, ANP32A, POFUT4, PSMA7, NAMPT, ORAI1, RNF19A, SRM, RAB21, SHKBP1, FHOD3, PPP4R2, NMRAL1, RNF31, PPIA, HLA-DPA1, ITPR1, PLEKHO1, NDUFS6, MXD1, LTB, DNASE1L3, HLA-DRB5, PLAAT2, HMX2, DDIT3, PRKAG1, SBNO1, LIN7A, CLIP2, BAIAP2L1, NAPA, SDCBP, DENND11, MRPL41, LPGAT1, CDKN1B, PROCR, LAPTM4B, FAM107B, REXO4, ASRGL1, DNTTIP1, ADGRG5, NSMCE3, GRAP, TREML2, RASSF3, HADHA, ITM2C, PDE6G, FYN, TXNL4A, RNF168, TLE5, CCL17, MAN2B1, RPUSD1, CCL22, VCL, MYO1F, PARK7, FADS2, GPS2, ATF5, PHF3, BCAT1, SECISBP2L, BASP1, XPOT, RRAGD, MCM5, DUSP16, GET3, PSMC5, NPEPPS, UBAC2, RPL38, TIPE2, FES, ZBTB43, ZC3H12C, ITGAL, ZNF146, SIGLEC10, GNA13, GLRX5, NDUFA6, CWF19L1, EEF1D, ANKRA2, PPP1R16B, MED11, SDC1, BHLHE22, INO80B, F2R, FGFR1OP2, PQBP1, BCAP31, LPXN, HSH2D, CEP20, UCP2, ARID5B, PRMT2IP, RPL13, TIMM23, AICDA, CAPNS1, NUDT5, PHF23, EDF1, HLA-DPB1, ASCL1, PRAF2, FLNA, MAPK6, GABARAP, GEM

Column: NIHMS1616615-supplement-1616615_TableS7.xlsx-overlap-2-Unnamed_1
Caption: transcriptome at baseline (n=31, Table S5), E2 (n=26, Table S6), and after E2-withdrawal (n=32, **Table S7**)
Genes (490): STX10, RPL38, CENPB, PIGV, LETM1, UCHL1, TTLL12, STK17A, H2AC8, FEZ1, PINX1, ZNF358, CCS, TECR, GPAA1, EHMT2, RANGAP1, AIP, MRPL12, STT3B, FAH, ERICH5, GALE, TANK, UBQLN4, DCAF4, C12orf57, MTPN, H4C11, PMF1, OIP5, ORMDL3, CD180, H3C2, F2R, NRN1, NOMO3, PLOD1, TUBB2B, APEH, PHPT1, ZNF692, C12orf75, ACOT7, KYAT3, LIMD2, FASTKD4, ADAM23, FAM89B, IFI44, RRP1, MRPS11, HSD17B12, IFRD1, BCAS4, CHTF18, PRPF31, BHLHE22, SLC25A39, STARD4, GAMT, POLRMT, LYPLAL1, PDE7A, CHAF1A, PRELID1, CCDC152, BOP1, TIMM9, SDF4, YARS1, AGFG2, SCARB1, TRIM28, SEC11A, ISY1, ZNF302, CCR1, ELAC2, HMGCS1, AIM2, GNG5, NEURL4, AKIRIN2, PSAT1, SCRIB, MCRIP1, SYNC, LSM6, H2BC14, GRAMD1A, PROCR, SMPD4, RBM42, SPINDOC, DAPP1, IQSEC1, SIGMAR1, CCL4L2, POF1B, GNB2, SESN2, PKIG, HMOX1, SLC38A5, ARPC5, YIF1A, PCK2, PLAC8, LMNA, TNFSF13B, ABHD11, GPS1, BTBD6, YJU2, FKBP4, PIK3AP1, SART1, AP1S2, WDR18, ST3GAL1, H2AC14, MALT1, FYN, RPUSD4, POMGNT1, RABGGTA, BIRC3, CD19, PIDD1, PSD4, NR2C1, COX6A1, ARHGDIA, PFAS, TBCB, CD226, EXOSC8, VPREB3, PMVK, SNRNP25, SSRP1, TM9SF2, CAPZB, COQ9, MLF2, H4C8, HK1, CXCL10, CPNE7, EVI2A, H1-5, MYBBP1A, ANKRD12, FBXW5, UGT2B17, IL4I1, PPP1R15A, PARP15, ZBTB32, CA9, ORAI1, BASP1, MVP, GLTP, ELF4, SLC33A2, CMTM6, LAS1L, ARL6IP5, YRDC, SYPL1, CLTB, FDXR, DUS1L, RNPS1, FEN1, ARF1, GAS7, DNTTIP1, H2BC9, EIF4EBP1, NEUROG2, AAMP, TRMT112, RRP12, PYCR2, ARF3, STARD3NL, NDUFB3, TUFM, SSNA1, TMT1A, FSTL3, EIF3C, CCDC74A, ARF5, PUF60, ADO, DNTTIP2, ASCL1, HCFC1, ASL, BMP2K, CLINT1, ATP6V1F, SHMT2, LMBRD1, KLF2, RBM14, DEAF1, NME2, SLC35H1, MEST, SPOUT1, PPAN, CCDC51, RGL1, CD47, CDCA7L, MYBL2, TCOF1, ADISSP, TAX1BP3, SDC1, FMNL1, DPH2, BATF, MDFIC, B9D1, DDRGK1, MED13L, ADK, BATF3, ZNF768, ZMIZ1, THOP1, PFN1, RGS2, ATF5, ARHGEF25, CTSS, CLASRP, DTX4, LONP1, JAK1, DGCR6L, GADD45GIP1, NEFH, HSPA1B, FHOD3, AIF1, PPOX, POLR2E, IFI35, BOLA2, STK38L, BOLA2B, NOC2L, SLC35A4, LIG1, NEDD8, H4C15, VAMP7, POMZP3, FARSA, ULK3, TMEM109, CD52, CCDC137, FARS2, CDCA4, RNPEP, METTL26, OCIAD1, H4C1, RPS6KB2, LLPH, GCAT, IFNGR1, STK38, NT5E, ZDHHC18, UBE2K, ASMTL, NAXE, EFR3B, CD2BP2, WASHC2A, MTIF3, SF3B2, CYP7B1, AURKB, PYCR1, BAIAP2L1, VRK2, PRMT1, ALG1, CCNG1, TUBB6, TBXT, TP73, UNC13D, WASHC4, RPS23, B4GALT2, POLD2, FBXL19, SF3B5, LGALS14, BSG, H2BC17, ST6GALNAC4, PPP2R5D, DEK, LYPLA2, IRAK1, H1-4, ZNF142, RAB9A, TSSC4, CAD, CIB1, UBE2M, IFI44L, EVL, RFLNB, RNASET2, GLDC, PNRC1, HSPA8, EIF4G1, UBTF, TBCA, PRDX5, SIL1, CDC50A, SCO2, MANEAL, EVI2B, TIPARP, DEXI, PLK1, SIPA1, PPRC1, DYNC2I2, ANKRD49, DNAJB1, TMPRSS3, TRIM34, NT5M, IFRD2, STK17B, SPRYD3, SERINC1, LAPTM4B, TMEM59, RPS27L, TIMM44, PRDX2, SENP3, TUBB, MRPL21, RNGTT, RHOQ, EIF2A, UGCG, STIP1, NSMCE3, BRMS1, RCC2, RNF187, EIF6, NECAP2, ARID5A, MRPL47, SRRT, H1-3, RNASE6, HIGD2A, DPP7, BTG1, MAP4K1, DBNL, DENND4A, WDR46, TFPT, FPGS, HDDC3, ACY3, TNFRSF8, CFP, COPE, P4HB, NINJ1, MYO1D, PFN2, DHX37, ANKRD52, RBIS, PPP1R12C, YWHAE, DRAP1, AKR1B1, DDX49, ZNF267, HSP90AB1, TRMT2A, STAP1, ZFAND6, ROGDI, XRCC6, DCK, IPO4, IMPDH1, PAFAH1B3, ITPKB, FUT1, FAM3C, PPP3R1, AIFM2, FASN, NCDN, MAPKAPK3, RHOG, NOMO2, LMCD1, CHST2, BAG1, ABCF2, TWSG1, CNPY3, CDC45, VEGFB, DRAM2, AICDA, GFUS, RAB1B, CYBB, TASL, H4C5, CD320, CGGBP1, SLC25A36, IL32, QTRT1, PES1, FAM120A, CLEC2D, CCDC86, PSMC3, ATAD3A, TOMM22, VAT1, PPP1R14B, MCOLN2, HSD17B11, KRCC1, ADA, NDUFC1, SEC62, HSPBP1, LZTFL1, TPM2, U2AF2, ATP5F1E, CD151, CCL3L1, RRP7A, SGPP1, PTPRC, CHMP1A, NDUFS4, RRP9, SEC13, NT5DC2, H4C2, LYPLA1, STUB1, SAMSN1, GUK1, H4C3, TADA3, ADM, PELI1, PLXNB2, SNX2, SMYD5, JUP, PPDPF

Column: NIHMS1616615-supplement-1616615_TableS6.xlsx-ExpB_Hallmark-Unnamed_1
Caption: processes significantly dysregulated (QFDR<0.05) in the transcriptome at baseline (n=31, Table S5), E2 (n=26, **Table S6**)
Genes (303): PABPC1, CFAP410, DOT1L, RELA, PIF1, GADD45B, FSTL3, PFN2, STXBP2, ICAM3, GADD45G, IQSEC1, IER3, TBC1D17, BSG, TBXT, CUTA, MYLIP, NAGK, PSMB10, RHOV, GAS7, PBXIP1, OPTN, TREML2, TTYH3, MAPK8IP3, NCOR2, LGALS1, DDIT3, UBXN6, FYN, KIF1C, TBC1D25, RRAGD, TXLNB, TNFRSF13C, SEC13, MKNK2, FUCA1, ACTN4, IL4I1, ATF4, ANKRD33B, RPS25, ITGA5, PRDX2, JUN, SAT2, TNFRSF18, HSF1, GOLGA2, ZNF395, LGALS14, PCBP1, SYNPO, SSNA1, ZNF296, ADAP1, ZFAT, GPR146, TRIM56, CBX6, TIMM44, ATXN2L, FAU, MEF2B, FLNB, PRMT1, EVL, SLC75A1, POLR2I, KLHL6, SMARCB1, IL3RA, ZNF524, TMUB1, BLVRB, PLEKHM2, BOLA2B, WNT10A, ZNF358, FUT1, EML2, EMID1, SH3GL1, RAB1B, CCDC88B, S100A6, SSBP3, SCAND1, PPP1R15A, NFE2L1, ARL8A, PIM3, RBM38, OAZ1, STK24, PFKP, SCARB1, DNASE1L3, RPL29, TBKBP1, NRN1, CD22, TMED9, PER1, POLRMT, FBRS, TLR6, CKAP4, POMZP3, GDF15, PHPT1, NSMCE3, ABHD4, FMNL1, PILRA, FNIP2, RIN3, ALKBH7, EHD1, DDIT4, TMPRSS3, RARA, UNC13B, KLF6, MAP2K7, ASMTL, FTH1, GCAT, CD70, BCAS4, MED26, LHX2, CCDC74B, LPXN, JUNB, PHLDA3, MSC, MVD, FHL1, MYC, ARID5A, ACAP1, PIDD1, CHLSN, CIZ1, F8A1, PPDPF, FHOD3, U2AF1L4, SLC25A29, SOCS1, BAIAP2L1, XAB2, CIB1, TNFSF9, MIF, MCRIP2, CD82, CCL4L1, WBP2, CCL3L1, SYNGR2, STARD10, SEMA7A, BAD, PHF1, B3GNT7, SLC25A23, GNG7, BTNL9, PYCR1, DNAJC4, KCNK1, FEZ1, GNAS, PFKL, SLAMF7, NOL3, MAP4K1, PGGHG, BRD4, TNFRSF13B, PDCD1, SIAH2, PSTPIP2, ADM, DNPEP, DNASE2, JAM2, CD37, CUL7, CCDC74A, TFEB, PLIN2, FKBP2, SLC9A1, PLCG1, TSPO, TNFRSF14, CAPN12, DEDD2, RHOG, FKBP8, INSR, FAM114A1, SIPA1, CDK11B, ITPR1, MYO9B, LONP1, TCIRG1, NFKBIE, IL32, ENDOG, CPNE1, TMOD1, PIK3AP1, DVL1, RUNX3, SDC1, VAT1, HLA-F, ARAP1, CDKN1A, RPL19, HSF4, S1PR2, NME3, POLR3D, TNIP2, BOP1, CALHM6, NEUROG2, ARID3A, ARHGAP45, TIMM23B, BCL2L10, TRAF3, DENND3, KDM4B, HSPBP1, MGRN1, DUSP2, FDXR, NCKIPSD, PLXNB2, PIR, RNF208, CTSB, ATF5, EEF1A2, JUP, DCPS, ZFAND3, RBPMS2, TICAM1, NMT2, WHRN, SYTL3, NR1D1, SELPLG, GNB2, SLC25A6, BHLHE40, UNC13D, FLOT1, CCNQ, CIMAP1B, VEGFB, BBC3, ICAM1, PADI2, P2RY8, CSRNP1, PLTP, DPP7, ZC3H3, TP73, RAC2, TREX1, PRR7, ARFGAP1, BATF, HSD17B14, BTN3A1, EEIG1, F2R, DBNDD1, RPS8, MAGED1, DEXI, GUK1, PNKD, CD151, PKN1, FPGS, EFNA4, COL4A3, UCHL1, YIPF2

Column: NIHMS1616615-supplement-1616615_TableS4.xlsx-venn_result_AllDiffGenes-elements
Caption: consistently downregulated (Figure 2C, p<4.07e−31). Genes represented in each overlapping region are documented in **Table S4**
Genes (1172): SEC11A, GM2A, PLA1A, CCL4L2, PRKAG1, NME3, MGME1, HMX3, MYC, MICU2, VAT1, ZNF692, ACBD3, PLEKHA2, EZH2, ZNF524, RPUSD4, LCP2, ITM2C, SF3B4, FAM3C, TCL1A, GADD45G, ARL8A, TBC1D17, CLK1, H4C15, C12orf75, NR3C1, NRM, CYBB, TSPO, ANKRD52, HSF1, XPO1, GADD45GIP1, TBCB, LETM1, SLC7A7, EXOSC8, DYNC2I2, MCM6, TBCA, GOLGA2, ORMDL3, SMYD5, ST3GAL6, DNTTIP1, CD1D, JUP, HLA-DOB, ATXN2L, GTF3A, ITPR1, PRPF31, ACAD11, PAFAH1B3, EDF1, PDGFA, SRM, KDM4B, GAS7, HSH2D, CHTF18, MPV17L2, STXBP2, GDF15, ZNF267, CRKL, FDFT1, SMDT1, FARSA, U2AF2, SELPLG, HLA-DPB1, PSTPIP2, DEXI, CD37, CYP7B1, TRIR, GPS1, ACTN4, TMEM59, PILRA, IFI44L, FUCA1, PFKP, ZBTB43, GEM, MRPL54, CD2BP2, CD1C, CCL17, DPP7, SFXN1, MT-ND4, NFKBIE, ADM, NAPA, PLK1, KYAT3, COL4A3, RRP36, TBC1D25, AP1B1, SLC2A3, SPOPL, HK1, TIMM23B, FDXR, TNFRSF8, BCL2L2-PABPN1, SH3BGRL3, VMP1, SSNA1, ANAPC15, GIMAP5, SESN2, SEMA7A, FABP5, SYNPO, BORCS6, H2BC14, POLRMT, CD68, RTF2, MRPL13, JAM2, RPS27L, MRPS15, TTLL12, RELA, RPUSD1, CCDC51, SMARCB1, CENPU, CDKN1B, PCBP1, PDE6G, CXCL10, ZDHHC18, PHPT1, NDUFS6, UBE2N, GADD45B, RPL29, MAT2A, SLC35A4, IGLL5, ELAC2, TADA3, LSM2, CAPZB, NDUFA12, DNAJC4, YIPF2, DRAM2, MDM4, MSMO1, MTIF3, GOLGA8B, SCAND1, NSD3, SHKBP1, TBKBP1, FKBP4, LHX2, TWSG1, MT-CO2, FTH1, STAP1, DBN1, CD70, CLEC2D, TAX1BP3, NEUROG2, GNB2, IFNGR1, BSG, DENR, STK38L, LPGAT1, TP73, EHD1, DAPP1, CDC45, WASHC4, NAMPT, PHF3, PRDX2, ITGA5, RANGAP1, MRPL41, RACK1, H4C11, NHERF1, IFI44, HSP90AB1, TNIP2, UAP1L1, SCO2, CDKN1A, PPIA, GRAP, H3-3A, PPIB, GPR146, CLASRP, HLA-DPA1, NDUFA6, CIZ1, APEH, SDF2L1, FSCN1, FADD, TFEB, RPS6KB2, BZW1, KLF6, ARHGDIA, METTL26, EMID1, SECISBP2L, SLC38A5, UBXN6, CD47, FARS2, MRTFA, POLR3D, ATP5MF, DUSP16, WHRN, COCH, DENND6B, RBM38, ARID5B, GALE, SLFN11, ASMTL, NR2C1, GIMAP4, RAB1B, FAU, MIF, DCAF4, PCK2, TCOF1, LYPLA2, NT5M, PMAIP1, SCARB1, COX6A1, GPAA1, NCF2, HSD17B12, ZNF302, FCRLB, TMT1A, CDK11B, TUFM, CEP20, IFRD2, FNIP1, VASH2, TANK, LYPLA1, CA9, CTSZ, SIL1, DDOST, SLC75A1, MAPK6, CCDC74B, UROD, TRIM56, VEGFB, TRIM26, CCL22, FNIP2, UBE2K, TUBB2B, AIF1, CLUH, SUMO1, MT-CO1, PLOD1, PRAF2, HMGCS1, ISY1, PYCARD, CIMAP1B, CCAR2, CNPY3, RHOV, SH3GL1, HMOX1, FKBP1A, TIPE2, RNASE6, H4C3, UGT2B17, PSMA7, RBM14, MYLIP, MT-ND5, MAGED1, BATF3, XTBD1, TRMT2A, RNPEP, ITGB7, RRBP1, DNASE1L3, SPATC1L, PARP15, CUEDC2, TRIM28, ADK, CHST2, PELI1, MAP2K7, DGCR6L, VBP1, ABHD4, BHLHE22, STARD3NL, CCR1, WDR76, ANKRD49, PPP4R2, NR1D1, BCL3, ULK3, CNN2, FASN, STMN1, TWF2, DAD1, SLC9A1, F2R, S100A13, H2BC17, PBXIP1, BTBD6, AIP, PSD4, RASSF3, SRSF3, ARF5, TCIRG1, UCP2, BCL2L10, GBA1, HCFC1, ZMIZ1, THOP1, PGAP6, RABGGTA, PLCG1, ELF4, LMCD1, BCAT1, H4C1, CLTB, TXNIP, UBALD2, IMPDH1, SLC25A39, GIMAP6, CD82, MDFIC, DNAJB1, ALKBH7, SAMD10, RBM14-RBM4, ZNF358, PYCR1, GPS2, CD69, FHL1, SLC25A36, TMEM69, SH3BP1, ADGRG5, B3GNT7, PKIG, MRPS11, RNGTT, ZNF266, EIF3J, JCHAIN, TMEM273, GUCD1, GINM1, FAM32A, UCHL1, FHOD3, CCNQ, KRAS, JAK1, GTF3C6, HMCES, EIF4G1, ARID5A, ICAM1, PIM3, HNF1B, MXI1, STK24, CCDC152, ESYT2, GTF2H3, LLPH, SEC62, PIK3AP1, MED26, HLA-DMB, CCL3L1, SBNO1, MSL3, NSMCE3, MORF4L2, NPEPPS, PADI2, YIF1A, SF3B5, ZNF296, RPS24, STK17B, STOM, MAN1A1, MVP, RAB21, DEK, SERINC1, FAM89B, IL6ST, PROCR, MT-ND2, RHOG, IKZF2, PGGHG, HSF4, LMBRD1, CENPW, LIG1, DNTTIP2, NME2, ST3GAL1, RASGRP3, USE1, RRP7A, ALG1, LAPTM4B, AICDA, RRP9, DOK1, NAGK, TGFB1, NT5C3B, LIMD2, KLHL6, CD180, COPE, HCLS1, EEF1A2, SLAMF7, BAIAP2L1, B4GALT2, SMPD4, ARPP19, MCRIP2, GABARAP, JUNB, GRAMD1A, NUDT5, TUBB6, HLA-DRB5, MCM5, MT-ATP6, PPP3R1, DDRGK1, AK4, CDCA7, MSC, MED13L, NDUFC1, WFDC2, EVC, RNF208, POLR2E, CTSB, EHMT2, ADAP1, TMEM126A, HIGD2A, AGFG2, SPCS2, ITGAL, RHOQ, NMT2, NOMO3, EIF2A, LMNA, EVL, CSRNP1, NCKIPSD, RRP1, NSMF, RNF187, ZNF142, TREML2, PRKAR1A, SART1, CDCA7L, PNMA8A, TMUB1, TFPT, RPL17-C18orf32, RRAGD, BIRC3, SRP9, DDX49, DBNL, P4HA1, COQ9, LACTB, PSMC5, NOL3, ST6GALNAC4, ARHGEF25, MT-ATP8, P2RY8, LCMT1, DTX4, RAC2, ATP6V0D1, PMF1, ERO1A, BTG1, ASL, HSD17B11, SRRT, DUSP2, LZTFL1, NDUFS4, PRPF39, SIT1, FES, STUB1, BASP1, KRCC1, LGALS14, SIAH2, ERP29, CCDC86, HSCB, PIF1, MALT1, ATP5F1E, PFKL, FEZ1, NT5DC2, U2AF1L4, CFAP410, MT-ND6, H2AC8, BMP4, TXLNB, CCND2, ADAM19, EFHD2, MRPL12, TMA7, IPO4, PLAAT2, CHAF1A, CTSS, LILRB4, LSM6, UBE2M, S100A6, PIDD1, RCC2, AP1S2, KIF1C, PER1, MLLT3, HSPBP1, BATF, ENPP4, YJU2, C19orf53, MYBBP1A, POMGNT1, FSTL3, UBR7, HMX2, MYO9B, DENND11, QTRT1, HLA-DQB1, XRCC6, TECR, GNG7, WBP2, MTMR14, PTPRS, P4HB, F8A1, RPL36AL, CYCS, OSTF1, CHURC1-FNTB, ANP32A, PPP1R16B, MEST, SYK, SDCBP, ZNF395, BTN3A1, DTYMK, CCDC137, SOD1, CSNK2B, CEACAM1, TBXAS1, GAMT, EVI2A, RPS25, PTPRCAP, H1-5, GNAS, NOC2L, OVCA2, NT5E, IL4I1, IFI35, FRMD4A, CUL7, UBXN7, UBTF, MAN2B1, VCL, FMNL1, VAMP7, ATAD3A, CCS, FPGS, DCK, SIGMAR1, STARD4, H1-3, H2BC9, ARF1, GLRX5, OPTN, MYO1F, RHOC, PRKCH, RAB9A, RBIS, PNKD, SOCS1, PIP5K1C, TSPAN33, CLINT1, NINJ1, RFLNB, WNT10A, ZNF460, KIF3A, TMED9, RBM42, LPXN, MT-ND1, NEURL4, ANKRD33B, SCRIB, SNRPE, TUBG1, GNA13, TNFRSF13B, TIMM9, ACOT7, BOLA2B, RPL38, CKAP4, PES1, TBXT, PFN2, PSMC3, NCDN, ACAP1, RAB4B, SYTL3, PSAT1, CYB5R3, SNX2, CKLF, WDR46, CHMP1A, TPM2, HSD17B10, SURF2, CIB1, OIP5, HSPA1B, RGL1, LONP1, ARF3, EIF6, PABPC1, MANEAL, RPL39L, TNFSF13B, SAT2, PNRC2, STARD10, PPP1R15B, RPS23, ITPKB, ABCF2, ABCF1, FKBP2, SKIC3, STIP1, PFAS, SPINT2, POMZP3, SLC25A23, PKM, CMTM3, DDIT3, UBD, CAPNS1, LYPLAL1, PPRC1, SYNC, TNFSF12, UGCG, NEFH, PNRC1, COX4I1, KCNK1, ATF4, SLC35H1, RPL28, CFP, CREBL2, SAMSN1, ATP2A3, SMIM14, CBX6, NFE2L1, ARID3A, CPNE1, NCF1, BMP2K, RPS8, AKR1B1, NUDC, FIBP, ORAI1, RPL18A, FBXL19, RNF168, H4C8, VEGFA, FBRS, SSRP1, TM9SF2, FLNA, LTB, PPOX, UBE2V1, OAZ1, GPER1, RARA, ARPC5, ARMCX3, MYO1D, ZNF146, MKNK2, TLR6, ARL6IP5, PPFIA4, CAPN12, BRD4, HADHA, YWHAQ, AAMP, MXD1, HSD17B14, MIMS1, YBX1, YARS1, EEF1D, FYN, FAH, SYNGR2, MLF2, F8A3, H1-4, GCAT, EIF4EBP1, TSR3, RASSF2, NOMO2, UBL7, POFUT4, MRPL21, PINX1, TTYH3, ST3GAL2, AKIRIN2, WASHC2A, RNMT, RNPS1, ASCL1, RAB11A, PLEKHO1, SPINDOC, SUN1, LIN7A, POLR2I, CD74, TOMM70, RPS17, ICAM3, MRPL28, PDLIM1, IL32, UNC13B, TSPAN12, TNFSF9, PLAAT4, BCAS4, PRMT2IP, PDCD1, DNLZ, PYCR2, SPRYD3, POU2AF1, BHLHE40, NAXE, FAM169A, PDE7A, ACY3, BUB1B, DPH2, SDC1, SLC33A2, NDUFB3, CWF19L1, MYBL2, TREX1, HK2, SMIM20, PRDX5, TRMT112, ASRGL1, ADISSP, BOLA2, EVI2B, DENND3, TUBB, DHX37, YWHAE, BTG3, JUN, MT-ND3, RNASEK, STX10, GLTP, TIPARP, LGALS1, SYPL1, TRAF3, HSPA8, RPL13, VRK2, DBNDD1, S1PR2, DUS1L, BCL2L11, HLA-F, BBC3, CD226, MAPKAPK3, UBQLN4, CD151, DENND4A, ALG5, NECAP2, TLN1, STT3B, LGALS3BP, ALKBH5, ZNF768, APOC1, CCNG1, RUNX3, TIMM44, SDF4, ZFAT, CENPB, ERICH5, PARK7, ZFAND6, FADS2, BOP1, SLFN13, CD19, CDC50A, LRCH1, PPTC7, ADO, VPREB3, CCL5, TLE5, PLIN2, WDFY1, NDUFV2, DEAF1, SLC25A6, MAPK8IP3, PARP9, EEIG1, DSG2, PRELID1, MPC2, PRPF6, DEDD2, PMVK, HMGN3, YWHAB, TMEM109, CD22, SNRNP25, ZFAND3, RNF19A, XAB2, TNFRSF13C, DOT1L, TMEM115, MCOLN2, GFUS, CMTM6, BAX, PPAN, MCM3, B9D1, PPDPF, OCIAD1, SSBP3, MANF, AIFM2, CGGBP1, PRMT1, SF3B2, IQSEC1, CFL1, TRIM34, UBAC2, WDR18, IRAK1, SPOUT1, PIGV, FAM114A1, ADAM23, UNC13D, CD52, PHF1, MRPS18A, CHLSN, EMP3, TASL, NCOR2, FAM107B, TMED8, STK38, INO80B, H3C2, NCR3, C3orf52, FAM120A, PLEKHF2, MRRF, CDCA4, EIF2AK3, NECAP1, ZYX, IER3, INSIG2, CAPN1, H2AC14, PTPRC, IFRD1, GPX1, CD320, MGRN1, POLD2, RPL19, ARFGAP1, MEF2B, AURKB, SLC25A29, ENDOG, IL27RA, STK17A, RBPMS2, TSSC4, ATP6V1F, CAP1, MED11, RTN2, TMEM106C, APEX1, PHF23, RGS1, MCM7, BAD, PHLDA3, EFNA4, ZDHHC12, BAG1, RNASET2, NRN1, ADA, RGS2, CD83, SGPP1, ZC3H12C, ECH1, DENND4C, PLAC8, FKBP8, CLIP2, CD79A, RPL10A, CALHM6, MTPN, MVD, TANC1, DDIT4, FLOT1, C12orf57, PPP1R15A, GON7, EFR3B, ROGDI, ARPC1B, H4C2, SIGLEC10, DRAP1, RRP12, GPR55, TMEM230, TUBA4A, LAMTOR1, PDIA3, EIF3F, CUTA, MCRIP1, RPP25L, CCDC74A, DHFR, TNFRSF18, ZBTB32, ANKRD12, DSC2, SENP3, SEC13, FEN1, MT-CYB, TICAM1, EIF3C, PPP1R12C, ODC1, TOMM22, EIF3G, ARK2N, MIDEAS, CREBZF, ANKRA2, DCPS, ABHD11, CCDC88B, GUK1, SIPA1, ADAMTS12, PFN1, HDDC3, ATF5, GNG5, TIGAR, ZFAND5, PJA2, BCAP31, NPIPA5, PPP1R14B, DNPEP, PRR7, INSR, POLR2J, ALYREF, KLF2, ARPC4, TIMM23, GET3, DNASE2, SEC24A, HGH1, PLXNB2, CPNE7, NAA10, ARHGAP45, TXNL4A, PIR, PPP2R5D, EML2, BTNL9, FASTKD4, MRPL47, TMPRSS3, XPOT, FGFR1OP2, MDM2, MT-CO3, EEF1G, SCAMP2, REXO4, PUF60, WSB1, FBXW5, PLTP, PKN1, LAS1L, TNFRSF14, CAD, FLNB, H4C5, MAP4K1, TMOD1, SHMT2, AIM2, NEDD8, BLVRB, RNF31, ARAP1, WNT5B, PFKFB4, ASB2, CCL4L1, PLEKHM2, IL3RA, CNIH1, PQBP1, NMRAL1, GPR160, POF1B, RPS6, TIFA, DVL1, RIN3, GLDC, BRMS1, ZC3H3, YRDC, PSMB10, TMX1

Column: NIHMS1616615-supplement-1616615_TableS4.xlsx-venn_result_Upregulated-elements
Caption: consistently downregulated (Figure 2C, p<4.07e−31). Genes represented in each overlapping region are documented in **Table S4**
Genes (469): LMBRD1, F8A3, CMTM6, TBCA, C19orf53, NUDC, ITPKB, EVC, TRIM26, IFI44, LLPH, SNX2, TMEM59, XPO1, UBR7, DRAM2, CYB5R3, MYO1D, MICU2, EEF1D, RTN2, ZFAND6, ANKRD12, HLA-DQB1, EDF1, UGT2B17, ATP6V0D1, REXO4, RNASET2, HMX3, ZDHHC12, TANK, MED13L, ARPC5, STMN1, PELI1, ABCF1, ANP32A, ARPC1B, AP1S2, NMRAL1, FLNA, GLRX5, ARPC4, XTBD1, MANF, MT-CO3, TGFB1, GBA1, EIF3J, FABP5, MALT1, YWHAB, SRM, VPREB3, DENND6B, DCK, BTG1, PARP9, DHFR, CLTB, GET3, UBL7, DBN1, STK38, EVI2B, EEF1G, ASRGL1, TIMM9, CSNK2B, LZTFL1, OSTF1, CD79A, MRPL28, SNRPE, AIF1, PPIB, VAMP7, ADAMTS12, DEK, PNRC1, MDFIC, ERICH5, H3-3A, NDUFS4, SLC35A4, RACK1, SAMD10, SAMSN1, RBM42, APEX1, CD47, OVCA2, AICDA, CLEC2D, TMEM69, YWHAQ, CAPN1, PHF23, MAT2A, PTPRS, NDUFC1, GPAA1, RASGRP3, ATP2A3, CNN2, CYP7B1, CNIH1, IL27RA, INO80B, SGPP1, SIT1, VBP1, GTF3C6, PRKAG1, RNGTT, MEST, PGAP6, RBIS, SYPL1, FKBP1A, MSMO1, CCR1, TXNIP, PSMA7, BHLHE22, MPC2, NEFH, MRPS18A, PPP3R1, POLR2J, ITM2C, MAN2B1, EIF3G, ATP5F1E, FAM32A, LTB, ODC1, APOC1, DENR, STK17A, BMP4, CUEDC2, GIMAP5, USE1, CCL17, CLINT1, MCM7, HCLS1, FSCN1, BCAP31, PSMC5, STOM, STAP1, GRAP, TNFSF12, PQBP1, RHOC, RNASEK, RPL38, EMP3, CD83, SEC11A, EZH2, FAM3C, FES, AIM2, UGCG, GIMAP6, SRSF3, CCL5, DNTTIP1, TM9SF2, GPX1, MT-ATP8, GABARAP, NDUFS6, GTF3A, RPP25L, MT-ND2, TXNL4A, TIPE2, FADS2, TSPAN33, PKM, LCP2, BIRC3, NCF2, VMP1, GIMAP4, UBD, CXCL10, MT-ND3, SMDT1, RFLNB, LYPLAL1, NCR3, CD68, MT-CO1, STK38L, IGLL5, CD1D, RPS23, WFDC2, GPR160, MTPN, MGME1, MRPL54, STT3B, KYAT3, SMIM20, MRTFA, SRP9, RPL13, TWSG1, ADAM19, CAPNS1, PDLIM1, RPL10A, SLFN11, SF3B4, HMGCS1, KLF2, RPS27L, RGS2, MED11, NUDT5, HSD17B12, TMX1, ZYX, HMX2, TUBG1, CYCS, PARP15, SH3BP1, ALG5, HLA-DMB, RPL36AL, JAK1, PLAAT4, PIP5K1C, MRPL41, SLC25A36, ARL6IP5, ST3GAL1, CCNG1, UBE2V1, SLC7A7, PLEKHO1, COCH, TWF2, PTPRC, CGGBP1, DNLZ, STARD4, CD74, CAP1, GTF2H3, PLA1A, TSR3, TIMM23, DAD1, STK17B, HADHA, UCP2, CCL22, DTYMK, CD226, RPL39L, LAMTOR1, S100A13, HLA-DRB5, HNF1B, PDE7A, MPV17L2, UROD, PLAC8, PYCARD, EFHD2, RPL18A, PRPF6, CENPU, PLAAT2, PPIA, RPS6, SEC62, RGL1, RRP36, RAB9A, RAB11A, MYO1F, CD1C, HSCB, UBE2N, NPIPA5, TMEM230, CTSS, ERP29, ADK, KRCC1, MT-CYB, CHST2, ANKRD49, RNF31, HIGD2A, CDC50A, NHERF1, SDF2L1, PTPRCAP, MT-ND5, SPCS2, ECH1, MCM5, WDR76, VRK2, UBE2K, RRBP1, EVI2A, MT-ND6, DAPP1, TIPARP, NDUFA6, DDOST, ADGRG5, TMEM115, CFL1, RPL17-C18orf32, BORCS6, ACY3, HMGN3, PARK7, DENND4A, CEACAM1, UBAC2, SLFN13, FIBP, IFI44L, SYNC, RAB4B, SH3BGRL3, VCL, RHOQ, CDCA7, LSM6, EIF3F, RNASE6, NR2C1, SERINC1, RPUSD1, RTF2, BUB1B, RPL28, CD180, FDFT1, MT-ND1, MT-CO2, TIGAR, LAPTM4B, TMA7, CYBB, MRPL47, YBX1, SYK, ATP5MF, RPS24, BZW1, MCOLN2, ASB2, TMEM273, ZNF267, CTSZ, SUMO1, CFP, LGALS3BP, GINM1, OCIAD1, CMTM3, HSD17B11, GON7, TUBA4A, OIP5, EXOSC8, SPINT2, CENPW, NRM, ZNF302, GPS2, JCHAIN, NAPA, MTIF3, TLN1, CNPY3, C12orf75, LACTB, AP1B1, PDIA3, MT-ATP6, HLA-DPB1, RASSF2, TRIR, NT5E, HLA-DOB, NDUFB3, MCM6, BCL3, PNRC2, PRAF2, COX4I1, BMP2K, FCRLB, HSD17B10, LSM2, RPL19, NDUFA12, ADO, ORAI1, DRAP1, SIGLEC10, MT-ND4, ITGB7, SHKBP1, FRMD4A, CKLF, CD52, BAX, SURF2, CCDC152, CLIP2, AKIRIN2, MTMR14, TMEM106C, PPP1R16B, TBXAS1, STIP1, FADD, GNG5, HLA-DPA1, NDUFV2, CHURC1-FNTB, GPR55, TRIM34, LYPLA1, BASP1, SOD1, PDE6G, HSH2D, TNFSF13B, TLE5, LILRB4, MRPL13, PNMA8A, TASL, MCM3, ST3GAL2, ITGAL, TCL1A, IFNGR1, SMIM14, SCAMP2, WASHC4, H4C15, PRMT2IP, MRPS15, WNT5B, DOK1, LCMT1, NAA10, EIF2A, TMT1A

Column: NIHMS1616615-supplement-1616615_TableS4.xlsx-venn_result_Downregulated-elements
Caption: consistently downregulated (Figure 2C, p<4.07e−31). Genes represented in each overlapping region are documented in **Table S4**
Genes (714): MRPL21, ZNF524, EIF4G1, EHD1, PSMC3, SSBP3, ARHGEF25, CD69, UBXN7, FEZ1, CDK11B, HSP90AB1, PES1, MCRIP1, PCK2, BATF3, SPATC1L, RRP9, CD22, SESN2, SMARCB1, C12orf57, HSF4, NCDN, NAXE, ZFAT, PFKP, SPOPL, JUN, ANKRD33B, RNMT, ADAP1, DUSP16, EIF3C, ZNF266, GAS7, TFPT, ZNF296, RIN3, FKBP2, POF1B, CCDC86, SF3B5, RRP7A, MAP4K1, CBX6, RAB1B, SUN1, BCAS4, IMPDH1, PLEKHM2, ASL, HDDC3, IL32, ZC3H3, AK4, SPOUT1, TADA3, SH3GL1, IFI35, TNFRSF8, IKZF2, GPAA1, FBRS, PHLDA3, CDCA4, JAM2, CHMP1A, MYBBP1A, CKAP4, ORAI1, SSNA1, CDCA7L, MXI1, POU2AF1, BOLA2B, BTG3, BOLA2, TBXT, CCDC74A, HSPA1B, SLC33A2, ALKBH5, PFN1, TRIM56, NINJ1, PMVK, JUNB, HSF1, PABPC1, STUB1, RPS6KB2, SPRYD3, CPNE1, PIR, MANEAL, ZC3H12C, CDKN1B, CD37, TOMM70, THOP1, CUTA, PFAS, COL4A3, TSSC4, RBM38, ULK3, CAPZB, CAD, ZNF692, PPDPF, BTN3A1, ORMDL3, GNAS, SLC75A1, CDC45, DBNL, KLHL6, RABGGTA, ARHGDIA, LHX2, CSRNP1, EFNA4, NMT2, ENPP4, GLDC, RCC2, FSTL3, DYNC2I2, TREX1, TMED9, FNIP2, DDX23, CD151, PRKCH, HSPA8, ARFGAP1, FDXR, CCDC88B, RPS8, ADM, EEF1A2, PHF1, SLC38A5, ROGDI, RANGAP1, NOL3, NEURL4, MIDEAS, GNG7, SYNPO, WHRN, ASCL1, LGALS14, TAX1BP3, TNFRSF18, ALYREF, TSPAN12, MAPK6, ACTN4, RBM42, ATAD3A, EEIG1, MED26, NECAP2, CALHM6, DPH2, DUS1L, IQSEC1, NOC2L, SLC25A39, NT5C3B, MVD, ATP6V1F, LIN7A, METTL26, TMPRSS3, PLEKHA2, EML2, B4GALT2, ARHGAP45, DBNDD1, DCAF4, PAFAH1B3, VEGFA, CCS, TUFM, TNFSF9, TECR, MCRIP2, TRMT2A, WDR46, MYLIP, GNA13, UBE2M, SOCS1, ZNF358, DENND3, SELPLG, GPR146, ABHD4, DDX49, EMID1, DENND11, ARK2N, POLRMT, GDF15, PMF1, HCFC1, ST6GALNAC4, RAC2, DNASE2, TIMM23B, FMNL1, IFRD1, CIMAP1B, OPTN, GADD45G, SIGMAR1, ATXN2L, CD320, PPRC1, NCOR2, SF3B2, BAD, BSG, YWHAE, MRPS11, LAS1L, TRAF3, GAMT, UBTF, IL3RA, RBM14, FASTKD4, ZBTB43, ARID5A, RPL19, POLD2, DDIT3, PPP4R2, ALG1, RHOV, GOLGA8B, KLF6, PPP1R14B, MKNK2, DNTTIP2, MAGED1, DNTTIP1, BHLHE40, MVP, TRMT112, GPS1, DENND4C, CIB1, H2BC17, DSC2, STARD3NL, NT5DC2, ZNF146, ZNF768, DEXI, KRAS, DSG2, RNPEP, P2RY8, PIM3, ABCF2, CCND2, STARD10, GRAMD1A, H4C5, FKBP8, ADA, C3orf52, AIP, TBKBP1, AAMP, CNPY3, ARMCX3, CPNE7, RPS17, KCNK1, TLR6, RHOG, ITPR1, LYPLA2, NOMO3, RNF19A, WBP2, CCDC51, PROCR, EIF4EBP1, MSL3, ADISSP, FBXL19, PNKD, FAM107B, POLR2E, MRPL12, CCL4L1, UNC13D, DNASE1L3, PMAIP1, YIF1A, INSR, S100A6, DTX4, IL4I1, SLC25A6, U2AF1L4, LMCD1, FHL1, P4HA1, SECISBP2L, MAPKAPK3, FHOD3, TIFA, RUNX3, PPP1R15B, TUBB2B, SAT2, IL6ST, PBXIP1, SLC25A23, GUK1, ERO1A, PRDX5, PLXNB2, WASHC2A, SEC24A, SNRNP25, PADI2, DCPS, PLIN2, GOLGA2, ICAM1, ZBTB32, TNFRSF13C, LGALS1, NEUROG2, DGCR6L, STX10, COPE, RPL29, RPUSD4, PRELID1, NSMCE3, PILRA, COQ9, FNIP1, SLAMF7, UBALD2, FKBP4, NME3, GADD45B, GM2A, BRMS1, CHTF18, BLVRB, PYCR2, XPOT, H2AC14, HMCES, PFKL, AIFM2, DDRGK1, POMGNT1, CD70, H4C3, STXBP2, PDGFA, SFXN1, B3GNT7, RELA, H3C2, SHMT2, IER3, SBNO1, ICAM3, MYO9B, TNFRSF13B, H4C2, B9D1, FAU, FAM114A1, FTH1, MDM2, H1-5, DDIT4, TRIM28, PRPF31, S1PR2, DHX37, CDKN1A, RPS25, SDC1, POLR2I, H2AC8, PUF60, SMPD4, NPEPPS, CEP20, ITGA5, U2AF2, ZDHHC18, PLCG1, DUSP2, UAP1L1, ST3GAL6, EIF2AK3, MAPK8IP3, YIPF2, BTBD6, VASH2, NT5M, PSTPIP2, TTLL12, ACBD3, PSAT1, MIF, ATF4, CRKL, NECAP1, CLUH, MORF4L2, PFKFB4, DNAJB1, P4HB, TUBB6, YARS1, ARF5, AKR1B1, CLK1, SENP3, SCAND1, EHMT2, ZFAND5, TANC1, SMYD5, HK2, ARPP19, PRKAR1A, HSD17B14, MIMS1, H1-3, ESYT2, PRDX2, TBC1D25, F8A1, ARL8A, FAM120A, SLC2A3, CCL4L2, PPOX, NOMO2, CD82, CLASRP, FAH, SLC35H1, HLA-F, MYC, ANKRD52, PPTC7, TNIP2, DVL1, COX6A1, PLOD1, PINX1, PPAN, ARID3A, MGRN1, H1-4, BCL2L2-PABPN1, H2BC9, PGGHG, SEMA7A, SCO2, RNF208, SART1, VEGFB, GPER1, SLC9A1, BATF, TFEB, POFUT4, RARA, DNPEP, PHPT1, TREML2, RNF187, TP73, SYTL3, MLF2, CTSB, H4C11, BAIAP2L1, PKN1, CHLSN, FAM169A, PRR7, BCL2L11, SCARB1, NR1D1, TNFRSF14, PYCR1, STIP1, SCRIB, NAMPT, GFUS, GLTP, PPP1R15A, KIF3A, PIF1, EIF6, INSIG2, CCDC74B, ATF5, SLC35A4, CCAR2, CHAF1A, ALKBH7, BCAT1, BRD4, NCF1, NFE2L1, PKIG, NCKIPSD, ENDOG, RRP1, TMOD1, MAN1A1, TCIRG1, CWF19L1, NFKBIE, FUCA1, BBC3, POMZP3, F2R, IPO4, LMNA, MSC, WDFY1, SDF4, BAG1, MAP2K7, TUBB, PER1, TMUB1, UCHL1, HMOX1, SIL1, ARAP1, RRAGD, ANKRA2, PIDD1, CREBL2, NSD3, AGFG2, CCDC137, SIAH2, ACOT7, ADAM23, RBPMS2, CIZ1, NR3C1, PIGV, GEM, MXD1, PLTP, IRAK1, CREBZF, MDM4, PLEKHF2, YJU2, TBCB, TSPO, ARF3, WNT10A, NAGK, CA9, APEH, BTNL9, TBC1D17, JUP, H4C8, YRDC, PJA2, LONP1, ANAPC15, SLC25A29, PPP1R12C, VAT1, MEF2B, FLNB, WDR18, FAM89B, NEDD8, ACAD11, BCL2L10, EVL, CUL7, NSMF, SKIC3, BOP1, GNB2, TOMM22, MYBL2, PDCD1, RRP12, SRRT, ACAP1, CD2BP2, LIMD2, OAZ1, PPP2R5D, IFRD2, GCAT, ASMTL, CAPN12, DEDD2, ELF4, FARSA, SIPA1, KDM4B, RBM14-RBM4, XAB2, ISY1, ELAC2, DRAP1, ZFAND3, LRCH1, TTYH3, POLR3D, PHF3, RAB21, PSMB10, ZNF142, CCNQ, DNAJC4, SYNGR2, PPFIA4, GADD45GIP1, DEAF1, MRRF, H2BC14, FLOT1, QTRT1, PIK3AP1, HSPBP1, ABHD11, MLLT3, ZMIZ1, FEN1, FYN, FBXW5, PRMT1, RNF168, TPM2, RASSF3, TXLNB, LPXN, ZNF460, RNPS1, XRCC6, CLTB, TMEM126A, PFN2, FPGS, FASN, PCBP1, DOT1L, FARS2, CFAP410, TCOF1, STK24, CENPB, EFR3B, PRPF39, FGFR1OP2, CCL3L1, DPP7, UBXN6, GALE, AURKB, UBQLN4, CD19, SPINDOC, TMED8, H4C1, NRN1, HGH1, ARID5B, SEC13, ARF1, GUCD1, TICAM1, SDCBP, HK1, SSRP1, PLK1, UNC13B, ZNF395, WSB1, LETM1, LPGAT1, RGS1, NME2, LIG1, TIMM44, PSD4, KIF1C, TMEM109
